Source: Rummagene, which extracts columns of genes from supplementary tables. Genes are given as human symbols even where the study used another organism, and not in the table's order.

Genes (40): ALB AR CNR1 CYP1A2 CYP2C19 CYP2C9 CYP2D6 CYP3A4 DNMT1 ERBB2 ERBB3 ESR1 GABRA2 GABRA3 GRPR HK1 HSD3B1 IL1B MMP2 MMP9 NPY1R NTRK1 P2RX3 P2RX7 PRKCZ PTGES PTGS2 SCN10A SCN9A SLC6A2 SLC6A3 SLC6A4 SORD TDP1 TRPA1 TRPM8 TRPV1 TRPV4 TSPO TTR
Column: dddt-16-2067.nxml--Symbol
Caption: were screened after duplicate removal. Next, a sum of 40 potential targets (Figure 2A, **Table 1**)  40 Potential Target Gene of SGD Treatment for PIPNALBARCNR1CYP1A2CYP2C19CYP2C9CYP2D6CYP3A4DNMT1ERBB2ERBB3ESR1GABRA2GABRA3GRPRHK1HSD3B1IL1BMMP2MMP9NPY1RNTRK1P2RX3P2RX7PRKCZPTGESPTGS2SCN10ASCN9ASLC6A2SLC6A3SLC6A4SORDTDP1TRPA1TRPM8TRPV1TRPV4TSPOTTR

Paper: PMC9252300
